Paper: PMC9066010
Source: Rummagene, which extracts columns of genes from supplementary tables. Genes are given as human symbols even where the study used another organism, and not in the table's order.

Column: in-22-e20-s001.xls-in-22-e20-s001-Supplementary_Table_1_Primer_sequences_for_real-time_PCR
Caption: and GAPDH mRNA was quantified by real-time PCR. PCR primer sequences are listed in **Supplementary Table 1**  Supplementary Table 1Primer sequences for real-time PCR
Genes (6): GAPDH, IL10, IL13, IL4, IL5, IL6
